Paper: PMC7500588
Source: Rummagene, which extracts columns of genes from supplementary tables. Genes are given as human symbols even where the study used another organism, and not in the table's order.

Column: pone.0239545.s013.docx-9-Indicator_Model
Caption: Testing assumptions of linear regression.(DOCX)  Click here for additional data file
Genes (5): ARSI, SERPINB1, SI, SLC4A1, WHRN
